Gene lists read by software from the paper's tables and supplementary files (Rummagene). Names were converted to human gene symbols, whatever the organism studied; row order is not kept.

Genes (13): FABP1, SLC15A1, SLC1A1, SLC1A5, SLC27A2, SLC27A3, SLC2A2, SLC2A5, SLC38A2, SLC5A1, SLC6A19, SLC7A1, SLC7A7
Column: animals-16-00304.nxml-Table_2-Gene

Paper: PMC12837478
